Paper: PMC8772046
Gene lists read by software from the paper's tables and supplementary files (Rummagene). Names were converted to human gene symbols, whatever the organism studied; row order is not kept.

Column: 12859_2021_Article_4333.nxml--Gene_ED
Caption: Table **5**  The top 10 genes selected via TGLRR on PAAD-ESCA-HNSCCDH1TGFB1RELAANXA5RHOAPTPN11CTNNA1IGF2RRUNX1EWSR1
Genes (10): IGF2R, RHOA, RUNX1, TGFB1, ANXA5, PTPN11, CTNNA1, EWSR1, CDH1, RELA
